Source: Rummagene, which extracts columns of genes from supplementary tables. Genes are given as human symbols even where the study used another organism, and not in the table's order.

Genes (6): BNIP3, ACVR1B, TGFBR1, GAPDH, DAPK2, FASN
Column: fphar-08-00746.nxml--Gene
Caption: Table **1**  Primers for quantitative real-time PCRGAPDHBNIP3DAPK2FASNCK18Notch3TGFBR1ACVR1B

Paper: PMC5651275
